Paper: PMC4844612
Gene lists read by software from the paper's tables and supplementary files (Rummagene). Names were converted to human gene symbols, whatever the organism studied; row order is not kept.

Column: fncel-10-00105.nxml--Gene
Caption: ipsilateral hippocampi collected from sham rats and rats that received laparotomy at 3, 6, **1**  Sequences of primers used for RT-qPCR analysisAT1AAT1BMMP-2MMP-9TIMP-1TIMP-2TIMP-3β-actin
Genes (5): AGTR1, MMP2, MMP9, TIMP1, TIMP3
